Paper: PMC4396349
Gene lists read by software from the paper's tables and supplementary files (Rummagene). Names were converted to human gene symbols, whatever the organism studied; row order is not kept.

Column: fphar-06-00075.nxml--Gene_symbol
Caption: WAT epididymal depot and hypothalamus were extracted from control and enalapril treated animals at **1**  Primer sequencesNPYCARTPOMCAgRPPPARαPPARγUCP2UCP3FASHSLß-actin
Genes (7): NPY CARTPT FAS POMC LIPE UCP2 UCP3
